Paper: PMC7908694
Gene lists read by software from the paper's tables and supplementary files (Rummagene). Names were converted to human gene symbols, whatever the organism studied; row order is not kept.

Column: 40246_2021_314_MOESM3_ESM.txt--row_names_tT
Caption: (Table S2) derived from GSEA with differentially expressed genes (DEGs; n = 147) (Table S**3**)  Additional file 3: Table S3. Differentially expressed genes (DEGs), P = 0.016, FDR = 0.155
Genes (129): CHST15, NDST1, TMEM71, CLEC4D, TREM1, HAL, H2BC21, TMEM91, MBOAT7, LTB4R, FOS, CDA, ROPN1L, HIP1, FPR2, SLA, F5, TGFA, SIPA1L2, TLR4, CLEC4E, NQO2, IRS2, MEGF9, GCA, ATP6V0B, H2AC18, BEST1, NRBF2, B4GALT5, IRAK3, STX3, BST1, RGL4, ECHDC3, HMGB2, NCF4, TLR2, USP10, CAMP, TLR8, FPR1, TMEM121B, TCN1, CD58, IL18R1, AQP9, PADI4, CXCL16, NLRP12, HECW2, NCF1, ADGRE3, ANPEP, CA4, KIAA0319L, PROK2, NFIL3, RESF1, CRISPLD2, ALOX5AP, PYGL, LILRA2, GPAT3, NAMPT, RUBCNL, FKBP5, PANX2, CMTM2, SLC22A4, TGM3, FCAR, VNN2, DUSP1, LILRA5, IL18RAP, KCNJ15, S100A12, LMNB1, C5AR1, BCL3, H4C8, FRAT1, CEACAM4, TM6SF1, CPD, SLC22A15, MXD1, H2BC5, ARG1, LRG1, DYSF, MMP9, WLS, SLC49A4, RGS2, PGLYRP1, PLAUR, CEBPD, CKAP4, CD93, MYADM, IL1R2, CD55, ABHD5, CHST13, ST6GALNAC2, SIGLEC5, MANSC1, APMAP, PILRA, ADGRG3, ZDHHC18, PELI1, CSTA, CYSTM1, RBP7, HSDL2, ACSL1, PEAK3, BPI, MTARC1, FBXL13, RNF149, TSC22D3, MCEMP1, SAP30, RRAGD, CYP4F3
